Paper: PMC5660162
Source: Rummagene, which extracts columns of genes from supplementary tables. Genes are given as human symbols even where the study used another organism, and not in the table's order.

Column: 41598_2017_Article_13297.nxml--PD_cluster
Caption: Table **1**  Size (number of domains) of the eight PD clusters and the taxa in which members were mainly foundDC1DC2DC3DC4DC5DC6DC7DC8
Genes (5): AWAT2 DGAT2L6 ENY2 NSL1 OSTC
